Paper: PMC3171499
Source: Rummagene, which extracts columns of genes from supplementary tables. Genes are given as human symbols even where the study used another organism, and not in the table's order.

Column: mv-v17-2297.nxml--Unnamed_0
Caption: all SNPs between the cases and controls were not statistically different (all p-values >0.05; **Table 2**)  Association between single nucleotide polymorphisms in sex steroidogenesis enzyme genes and high myopia risk and Hardy–Weinberg equilibrium testGeneCYP17A1HSD3B1HSD17B1SRD5A2CYP19A1
Genes (5): CYP17A1 CYP19A1 HSD17B1 HSD3B1 SRD5A2
